Gene lists read by software from the paper's tables and supplementary files (Rummagene). Names were converted to human gene symbols, whatever the organism studied; row order is not kept.

Genes (10): SELENOT SELENOK SELENOP SELENOM SELENOV SELENON SELENOS DIO2 GPX1 SELENOH
Column: v1.xml-Table_4-Selenoprotein

Paper: PMC13552355
